Paper: PMC10929829
Source: Rummagene, which extracts columns of genes from supplementary tables. Genes are given as human symbols even where the study used another organism, and not in the table's order.

Column: aging-16-205581-s002.pdf-0-Unnamed_3
Genes (20): CNTNAP2, FAM131A, HMGCR, ICAM3, IGHMBP2, KIAA2012, LRP1, NUBP2, PALLD, PRKCA, RBFOX3, RBM20, SHOX2, SORBS2, SP2, SRPK2, TGIF1, ZBTB12, ZFAND2A, ZNF169
